Paper: PMC8875219
Source: Rummagene, which extracts columns of genes from supplementary tables. Genes are given as human symbols even where the study used another organism, and not in the table's order.

Column: pharmaceutics-14-00242.nxml--Gene
Caption: tumor response (Miller–Payne grades 1–3) had significantly more FGFR1 gene amplification (p = 0.024, **Table 3**)  Association between gene CNVs and anti-HER2 treatment response (Miller Payne 1-3 = poor response, Miller Payne 4-5 = good response)HER2Good n = 31FGFR1PIK3CAAKT3MDM2
Genes (5): AKT3, MDM2, FGFR1, PIK3CA, ERBB2
